Paper: PMC4670460
Source: Rummagene, which extracts columns of genes from supplementary tables. Genes are given as human symbols even where the study used another organism, and not in the table's order.

Column: EMBR-16-1334.nxml--Unnamed_1
Caption: LC‐MS/MS analysis identified 48 proteins that were consistently enriched in FLAG:MKRN**1**  FLAG:MKRN1 AP‐MS data ranked according to adjusted P‐valuesMean UPEP+MG132IGF2BP1hnRNP FhnRNP A3CAPRIN1hnRNP A1hnRNP UYBX1SyncripL1td1PABPC1RBMXRTELAVL1hnRNP A2/B1LARP1G3BP2hnRNP ABATAD3ANUFIP2IGF2BP3MKRN1DHX9hnRNP DG3BP1LIN28APABPN1ATXN2LMATR3UPF1hnRNP LEIF4G1USP10DDX1LARP4LARP4b2700060E02RikFIP1L1ILF2P11260BAT2L2HADHACPSF6FAM98AAGO2DDX3XMOV10CASC3FXR1SRRT
Genes (35): PABPC1, LARP1, FIP1L1, MOV10, AGO2, EIF4G1, CPSF6, CASC3, SRRT, NUFIP2, IGF2BP1, IGF2BP3, RBMX, ATXN2L, ELAVL1, ILF2, G3BP2, YBX1, MATR3, G3BP1, PABPN1, USP10, PRRC2C, DHX9, FXR1, LARP4, LIN28A, DDX1, HADHA, DDX3X, MKRN1, UPF1, ATAD3A, CAPRIN1, TSLIG3A
